Gene lists read by software from the paper's tables and supplementary files (Rummagene). Names were converted to human gene symbols, whatever the organism studied; row order is not kept.

Genes (1795): SIAH1 GTF2B RASGRF2 CDC25B NPEPPS CPLANE1 ZBTB47 DDI2 STAT3 MET IRX2 KIF13B IFT70A KIF22 ADAM17 RGS3 DNAJC19 SURF4 BBLN ZNF816 PRPF3 NINJ1 PTPN21 NENF POLR1F DBI IL17RE SBSN CAMSAP2 GON4L OPA3 WDR81 TRPS1 GLUL C2orf68 MGAT4B ARID2 PDZD2 SHOC2 ZNF704 USP4 ARID1B NACC2 U2AF2 ABTB1 PPARGC1A BTG2 BLTP1 SFRP1 KDM5B ZNF562 ACAA1 PSD3 MIEN1 NUPR1 CCNG1 RPLP1 ZNF592 FRYL SLC75A1 ENAH CAND1 BLTP2 SNRPB MYO9A CLU PLA2G12A SCAMP1 ANKIB1 MICALL2 AHCYL1 ADAR DYNLRB1 TNFSF12 DAD1 STN1 CCDC12 RAE1 HDHD3 RARA BICC1 GOLGA3 RNPS1 VEGFB C11orf24 KPNA3 METTL15 BRCA2 FNDC4 PRPSAP1 ARHGAP5 LGALS3 PDS5A RCCD1 ZBTB45 C1orf122 DDX6 GRAMD1B BAX ZNF197 PALM2AKAP2 IL6R GRK3 CHD8 STK40 ZNF649 DNAJC5 IGF2R UBR5 EPRS1 SLC26A2 NIBAN1 RPP25L MTF1 RC3H2 PAFAH1B1 TMEM209 SIRT6 HCFC1R1 DDX23 TBC1D9B NRDC DAZAP2 POMT2 SERINC2 SH3BGRL3 PRR13 SQLE CBX6 ZBTB21 HNRNPA2B1 LAMTOR5 ASB1 SCD TBC1D16 PPP4R3B SAR1A MAPK10 OS9 SF3B3 ZBTB35 VPS13D MPLKIP TEAD1 ZCCHC2 TAF1B NOL8 KCNIP2 NINJ2 SCML1 CERT1 PFKFB2 TAB2 SEL1L GUK1 IPO8 G3BP2 ARFGEF1 MYLK CREBL2 BCAT1 TBC1D1 FYTTD1 PRDM1 DYNLL2 LGR4 MKRN1 NFKBIB SMOX DHX57 MYCBP2 MGST3 ZNF555 DCXR RALGAPB C19orf53 MORF4L1 MAN2A1 FADS3 RPL31 PIK3R1 COX7A2 ZNF217 SFT2D1 MLLT6 RRBP1 ACSL4 PDE6D ZNF398 EPG5 EID2 TEP1 PRRC2B RNF157 VAMP1 EME2 PEX13 MEF2C MRPL16 ZNF641 ADAMTS15 SON ZHX1 LAMB1 RAB20 IARS1 RPL22L1 RALBP1 TMEM69 ANGPT1 CDK2AP2 USP22 RPS27L FAM171B C9orf40 ATP6V1F CKS1B TCOF1 MED30 ZNF568 RASD1 ACVR2A CISD3 ASXL2 XRN1 ALG11 PTGDS CIRBP NIN PUS1 DDX1 HNMT ZZEF1 PSME1 ILF2 MGLL RHOBTB2 UTRN PALS1 NUDT19 SRM NDST1 THOC2 IMP3 RPL18 SIN3A MTFR1 EEF2 C6orf89 SLBP RPS15 OPHN1 BRAF ZCCHC14 UFD1 TET3 MLXIPL PIK3CA KIF1C CEMIP2 UNC45A RBM19 CLEC11A NDUFAF8 EIF1 MARCHF6 SLC25A28 ARID5B ACTR2 SLC61A1 NUP98 CKMT1B S100A6 USP8 NUP50 IPO7 RPS21 ZNF281 GOLGB1 TBCA ZC3H12C CDK5RAP2 IREB2 PSMG3 ADGRA2 WDR82 AQP3 CMTR1 UBB COQ4 XRCC5 UCKL1 NEK9 TNFRSF21 COX7C PURA SRP14 PPP1R3B PHLDA1 SENP5 USP47 PCDHGA3 RGCC POLR2B MSANTD4 ROBO1 ARGLU1 SOCS4 CHD9 PIGS CRYAB ALDH1B1 RXRA TXNDC16 KIAA1586 CBFA2T2 SART3 CAVIN3 CLTA PIK3R3 BRI3 LSM1 IFI6 TRIM33 HNRNPDL RNF181 STRN ZMAT3 TACC1 TRAPPC4 ZNF507 AP2S1 MRPS21 SIRAL1 EIF2AK2 ETF1 GLIPR2 TGFBR1 MME CKAP5 IL1B ZNF699 WBP1L SKIL S100A4 MCM7 NFIB CPNE1 MILR1 MECP2 TMTC3 TOP3A TMEM60 ANP32E GCFC2 SELENOI IFT172 PHKA2 ZNF544 DTX1 GCC1 ACACA LETM1 KPNA4 KIDINS220 HDLBP RELA MAPK6 ZBTB25 FLOT2 ACACB STK24 UBR3 COMMD4 KLHL42 COA4 NBPF15 LIMS1 NFE2L1 PSAP RAB3GAP1 ID2 WNT5A PCBD1 VTI1B SKI SSPN SET LAMTOR1 TWIST2 PCYOX1 ARID5A NCAPD2 VTA1 TENT5A YWHAB TRIM23 MINDY2 AFDN NCOA1 APOM MED6 H6PD SF3B5 AKAP9 STAG2 DSTYK HIVEP2 SLC30A4 TRIP12 MOAP1 ACTN4 EFNB1 PRKDC BANF1 MIER1 NCOA4 KCND3 MRPL24 ZFP28 AAMP ZNF770 C22orf23 MDM2 PAXX GNS TRIM56 ECPAS RBM12B LATS1 CACNA2D1 CCDC28A TFPI2 HOXB2 PDS5B SETD2 ILF3 ZFAND5 GAN LMNA CYSTM1 RPL32 SF3B4 ZBTB8A VARS1 AFG3L2 DAZAP1 ANKFY1 TBC1D23 PIM3 RFC1 HECTD1 COL15A1 PJA2 HMGCR WDR45B TET2 ATF7IP FHL1 ATP6V1E1 LIN54 RAB11B SLC35B4 ALKBH5 KIAA0232 DNAJC3 KIAA0319L LUC7L MEF2A CSNK1A1 C11orf68 CPM CHD4 RASSF1 TAOK1 MRPS11 AFF4 CNFN RHOT2 BROX INTS6 MZT2A RPL18A GTF2A2 SLC3A2 ATP2C1 ISCU VDAC2 SMARCC1 MOB3C UQCRFS1 ZNF451 SHPRH AHSA1 RETREG3 SIM1 GTSF1 RHEB PHB1 ALAS1 SYNM TXNDC17 TAF10 FADS1 HFE SLC12A4 SLC25A20 RPS19 POLR2G JMJD1C DICER1 LENG8 NACA POLR2H CCDC69 CLOCK TENM3 STAT5B NMD3 PHF1 FOXP1 CITED1 PPA2 FOSL2 FCHO1 PHAX ZNF397 ZNF318 UBE3C EGLN1 TRIB1 EXOC7 SLC30A5 SWI5 EDEM3 RAB3GAP2 PPIA TMED1 STX6 ARID3A CBY1 GPR157 YIPF3 ENO1 LPAR6 PIM1 INVS FAAP20 ZDHHC20 SLC35E1 RNF167 LAMTOR4 OAT MANBAL AVPI1 MRPL14 SYDE2 EIF4G1 ATRN HMOX1 HPS5 RAB11A NFATC3 RBM42 TPR SOX4 ELAPOR2 DEPTOR FXR1 ABCC9 ZNF106 HUWE1 NFKBID SEC22B NF1 SS18L2 SEC23A OSGIN1 PTPN14 WFDC2 HSD17B12 KMT2E NR3C1 VANGL1 CSDE1 ARFGEF2 GOLGA4 YARS1 CCT4 GCN1 BTBD8 EMP3 PKP4 TMSB4X PRPF8 ATG4B LSM7 OTUD4 CASK DDIT4 TSPO BABAM1 APOE CAPRIN1 DUSP11 PDLIM7 ZNRF1 BACE1 INTS1 ANXA6 UNG BOLA2B CLN8 LRPPRC ZNF611 ZNF585B ANKRD44 DNAJC13 TRIP11 FBXO45 POFUT1 ABCC6 AASS CUL3 AGO1 VPS51 SPATC1L ELK4 INPP5A USP34 ADD3 MPHOSPH8 ATP2B4 ARHGEF2 TMBIM6 LRRC58 DDB1 TUBB6 GABARAPL2 IFRD1 AP3D1 TRA2B SMAD5 SDHC RGS2 TOR2A TIMP1 PLOD1 IDH3A CENPT FAM162A FGD4 ATP5MC1 SLC4A4 DECR1 SLC24A2 SNRPA SCAF11 PPM1A FADS2 SPOP OPA1 ZNF24 RETREG2 MCRIP2 ETV6 S100A16 KDM2A SLC7A10 RB1CC1 EPM2AIP1 SLC30A7 GPX1 NUDCD3 USP7 DCTN5 AEBP2 KDM1A MST1 MACF1 KCTD20 EDF1 BCR STRN3 SNRPC H2BC21 SPG11 SLC38A2 CSK EIF3A BAZ2A CIB1 CAVIN1 RGL1 BAZ1B TBC1D9 FKBP5 OAS1 NIPAL3 TLN2 SMC3 RAB7A PLEKHM3 NFKB2 PIKFYVE HIPK1 DUSP23 SAV1 GZF1 HLA-DMA EXO5 SMPD2 ACVR2B CBX5 APRT NSD3 TMX4 PCYT1A TBL1XR1 ZC3H7B RUBCN NTRK2 LTO1 ATRX GPAM ZZZ3 NUP155 DDA1 GPR107 POLA1 NR2C1 CLK2 ACADVL NUMA1 GLG1 CEP350 RPS19BP1 DDX5 TRIM27 BRPF3 GADD45B ATXN7 FOSL1 RAPGEFL1 TRPM7 RBM14 THRA GDF11 EIF4EBP2 OCEL1 DCUN1D1 PSME4 NME4 FAM117B NADSYN1 SMIM12 ARF5 DDX39B UCHL1 MTHFR STX1A NMT1 ANTKMT TRMT112 COXFA4 DCTN1 CPNE3 ATOSA PYM1 DOCK7 BMF CBX4 TOPORS RMND5A ACER3 MGAT5 EMC10 NAT9 HERPUD1 CNOT6L TWIST1 IL6ST MMGT1 SNX33 FAM193B CCDC47 KLHL28 UTP14C NDUFB4 CNOT1 TSEN34 TANC2 DPM3 DCP2 TOP2B HOOK3 KLHL8 ZFYVE26 MLF2 FYCO1 JMY FOXN3 CLDND1 HINT1 ADAMTS5 ZFR FAT1 NOP10 CHCHD10 TGOLN2 DAAM1 ANKRD10 TBCD COPA PGM1 QKI PCGF1 TFG B3GAT3 MDN1 RAC3 TASOR ABHD2 BAG4 UBA52 FBXL20 AAAS SAMHD1 BBIP1 RPL7A HTT POLE ECM1 PPP1R3C MTMR12 DOCK1 CDKN2B CAPN10 HSPB1 RESF1 ENKD1 ABRACL SRSF5 ZKSCAN1 NDUFB7 KAT2A TRIM44 COPS9 KARS1 LYPLA2 ELOB CD81 NBAS RHOB RBM27 CFLAR ATR ZBTB10 VAT1 FLYWCH2 VPS37C TMEM245 NAPA ARRDC3 CCNF ARAP1 ZBTB38 MAVS ELOC KDM5A ARHGEF12 PPP1CB SPTBN1 ATE1 P4HA3 PDF TRHDE PIGM JRK GCC2 P4HB ATP5MG CLASP2 SMCR8 VASN LAMB2 APP KIF5B LRBA CLK3 PXDC1 MRPL2 WASF1 UBE2E1 GAPVD1 CPD ANKRD33B MRPL10 MEGF8 MAX SUPT16H ITPR1 GABRE DYNC1H1 ZMYM4 PLEKHG3 POLR2J HES4 PHACTR2 FABP4 PCMTD1 FBXL3 ZRANB1 HIF1AN ATOX1 PSMG2 USF3 ITPR2 GATAD2B RAB9A LMBRD2 IMPACT CYB5R3 VASH1 N4BP1 THOC6 ZNF148 SLC60A2 LARP6 STX4 SP1 KAT6B PHF3 HK2 H3C10 COX6B1 IQCE FNIP1 THBS1 ZBTB40 GOLGA8A DENND5B MAP2K4 CEP250 WTAP SGK1 MID2 RLIM CTNNB1 ING4 KCTD13 MKLN1 RNF150 SETD5 RANBP2 PLEKHJ1 RAD50 DNAJC1 GSTP1 GMPPA VCAN RPS4Y1 KATNAL1 ERGIC2 UFM1 HIBADH LAMA2 SRP72 WAC GDF15 JPH2 UNC13B GTF2E1 EFCAB14 SMAD7 MT2A MAGT1 PSMD2 SCAND1 PBRM1 MN1 SMARCA4 GTPBP2 SCAMP2 DOCK11 EPB41L5 MYC SPON2 FOCAD ANKRD50 PDZD8 OGA FOXF1 RNF168 CARMIL1 CKB MARF1 MLXIP SNRPA1 NDUFS8 ADPRS ADAMTS1 TNKS2 JADE1 ZNF580 ZC3H7A MED13 BPTF TOGARAM1 FAM168A ZFX PER2 MBP VEGFA MGST2 PRUNE2 FAHD2A RPS12 SIVA1 ZNF746 COX4I1 UHMK1 HIPK3 AVP LTN1 AGPS MRPS26 KIF1B HBS1L MRPL44 CMTM3 PTGFR TMSB10 NICOL1 CLDND2 SAMD9 MTDH PTEN AMER1 H2BC5 DDIT3 VCL SSH2 CFAP68 NPAT PNKD URB1 GPX4 RBP4 DHRS9 SERINC1 NR2C2 MOSPD3 ZYX ZCCHC24 PUM1 KAT6A FHIP2A GNL3 POP4 PURB HMGN3 EEA1 PLOD2 PTMS EIF1B RO60 PTPN13 OPTN PDGFC RHOC ROCK1 AVEN PSMB3 MTMR4 ATF4 TNPO1 PEX26 CSTB SERINC5 RHOG SNRPF ARID4B SERBP1 TMEM11 EXTL3 DMXL1 CLCN3 DPYSL2 KMT2A YARS2 HSDL2 PMF1 YME1L1 FH ZBTB7A SCPEP1 DPP8 MIEF1 SYNE1 SBNO1 NR1D2 UNC50 RPS27A PFDN6 ZFP36L1 FGF2 DNM1L PSMB4 OSBP MPV17 RNF145 FGF7 USP42 TSPAN14 SPRY4 TGFB2 ZNF114 RFLNB AKIRIN2 CMTM7 ACAN NIT1 C8A UXT BAG5 UNC119B TMEM208 BCL6 S100A10 CMYA5 SEC61B H4C8 PPP3CA SETX PIAS3 GSTM2 BMAL2 SACM1L CTSL MYLIP SETD1B SH2B1 HEATR6 RPS26 RPL28 OTUB1 PTCH1 SACS PFDN5 ANGPTL4 WASHC4 CD55 TSG101 CPNE8 AURKAIP1 KTN1 CLASRP ATG2B DHX8 NRIP1 SPRY1 UBL7 PLK2 SH3PXD2A RAD54L2 ZNF621 SLC16A7 FOXO3 EIF5B DNAL4 TSC1 GIGYF2 UBL5 STS CRIPT YBX1 ALMS1 AMFR ABCD3 FRMD8 SYNRG CHMP3 RABEP1 KHDC4 F8A1 RSAD1 RPL7L1 HACD3 EIF2AK4 GTF3C4 SYNPO2 ANG RRP1B H1-2 KLHL9 TAGLN2 PDIA6 LRP6 KLF16 UBE3A FKBP1A GTF3C1 CST3 NDUFA3 MYL12B STEAP1 ZMYND19 SCRN1 NEO1 ARL5A PPHLN1 RPL36AL C3 XPO7 HADHA SPCS1 DENR NMB MGMT CXXC5 NDUFAB1 UGGT1 EHMT2 COX7B MRPL41 FLNB RPL19 SLC1A4 ELN SMARCD1 MPZ H3C4 DHRS1 PANK3 QRICH1 UNC93B1 ELOVL5 TTC3 UBE2A AOC3 FRS2 POP5 RPL41 RNF213 SBF1 MAGI1 SELENOS ZDBF2 BTG3 TRAF2 AP1G1 SUCO FBN1 GATC TUBA1C FEM1B DSE RUSC1 NCOR1 FBXW11 NAA20 CSNK1E AKAP11 ITPA STX10 SMAD6 LARP1 RHBDF1 ASCC3 APBB3 NSDHL S1PR1 LARP4B GALNT10 IDE SKP1 MTHFD1 ICMT CPNE2 H2AC25 UBXN11 EYA3 H2AJ INSR HAGHL AIRIM CALD1 CDK5RAP3 SYNE3 IDH3G SERPINB8 NOP14 HERC2 SVIL ATP5MJ ARL2 FAHD1 SPIRE1 CLMN SPTAN1 EXOC6B WAPL UBE4B DPH7 QTRT1 TRIM24 BMPR2 MRPL23 NCSTN SDCBP2 TAMM41 KLHL5 MTREX KDM4A POLR1A SPEN LRCH4 SMC2 PAFAH1B2 ANK2 RIF1 BCL2L12 IFNGR2 ANKRD17 TRAF3IP2 NPR1 HSPA4 RNF111 CHD7 TTC32 ACCS REV3L COPE IFNAR1 GAPDH PYGB MSH6 SEC16A VPS72 RPL36 PFN1 RPLP0 USP32 EIF3K ATF6B RLF OXA1L POLR1D GGCT DUSP4 RPS24 IPMK CCDC80 CD52 RBBP5 TMEM33 LY6E MVB12A EGFR CHCHD2 ADAMTS12 FAM110B NRCAM TP53INP1 ETFRF1 ZBTB44 USP24 H2AC8 H4C11 ESR2 PPP1R16A CHD2 LRP4 SAT2 TTC33 DGKA BAZ1A NUFIP2 TAF9 SERPINF1 HSD3B7 COPS7A TSPYL1 USP9X OSBPL1A PPP2R5E ZMPSTE24 PCK1 BACH1 LARS2 KLF9 RBPMS CCNL1 RAMP2 PRKAB2 TP53I13 SGPL1 TUBB4B CCNDBP1 TMEM243 RAB14 REX1BD TSC22D2 ARF4 NIPBL ECH1 SYNC NQO1 PLA2G2A BTBD1 ATP2A2 CCDC93 DCAF15 ST3GAL3 CEP57 ITGA6 MDK SC5D CCDC124 ARHGAP35 TMCO6 RFTN2 PSMC1 KBTBD11 SETD7 LDHA AGL YPEL3 DDX3X TXN LRP1 AP5B1 SLC25A22 RTL8C TRIOBP HAGH NSL1 FAM222B EMC1 PPP6R3 VCPIP1 IST1 IP6K2 FBXL18 PHC2 CREB1 MED10 HERC1 RTL8A PPIG ASH1L DCUN1D4 ADRA1A RANBP6 UBE2E2 SMARCA2 CAV1 TRARG1 ATMIN GPATCH2L SLC12A7 PHF20 B2M SERPIND1 GLT8D1 DHX29 PIP4K2C FAM76A TTC39C APPBP2 ZBTB11 TIMP2 HMGN2 PKIA COL4A2 MGA MYPOP PTPRU HIGD2A FAM53B PTAR1 CARD19 RSPH3 ERBIN PHC3 CD99L2 NUDT8 RAP2B CYP51A1 ATG14 BMPR1A ZDHHC18 DEGS1 SERPING1 ARL8A CD9 SAT1 HYCC2 IRS1 IL15RA PPP1R14B SIL1 GADD45G LIMCH1 MAGOH MRPL28 S100A11 AR SCAMP3 MLEC PLIN1 GID4 ATP9A WDR47 HOXC6 THAP5 SNRNP70 CANX OLA1 RSU1 ANK3 PCNX1 AP1M1 CDC34 MYH9 RNF152 ZNF772 NOTCH2 RBP1 RPL9 DCAF5 PPP4R1 RSF1 EXOC4 IRF2BPL RCL1 NXF1 NPDC1 FERRY3 GNB2 PDE1C GM2A ANKRD40 ALDH1L1 ME1 PRKCD SLC30A9 PEG10 PTPRF B4GALT1 UBE2L3 SEPTIN11 CCNI CEP104 METTL3 TNFRSF1A STIM1 CCSER2 E2F4 CHP1 ZFP36L2 CLMP DMXL2 TM9SF3 LARS1 CAPZA1 OXT POLR2L PLCG1 ELP5 CLCA2 DCTN4 VPS28 TSFM ID4 PTGFRN MSX1 BTBD7 PDRG1 LMAN2L FBXO21 NBEAL1 ACTB PIP4K2B PLEKHG4 H2AZ1 MRPL54 BCL9L CANT1 HMGCL FBXO30 ZFYVE16 KPNA1 VAMP3 EIF2S3 CSNK2A2 NDUFS1 SF3A2 CCNL2 TIMM13 CHD3 CRYBG3 H2AC6 MSH3 MIGA1 MYO18A ZC3H13 SIGIRR TCF7L1 ZFP36 SETD4 ATP10D DSP CRTC3 CLTC RPL10 PDCD6 C14orf119 IFITM3 KLHL18 LYRM7 NEK4 APOC1 IGF1 BICRAL KANSL3 VPS39 KIF26B DHCR24 YPEL5 IFT25 ATM RPLP2 SLC12A2 FBXL12 CDC42BPA MSL2 NUAK1 MYO1C TXNIP PEX39 REL MIDEAS RABGAP1 RNF20 GNE CCNT1 CALM3 FAABTP MIER3 CLIC1 RWDD1 POLR1B H2BC12 NCOA2 ZFAND2A ATP5MC2 ZBTB4 DNAJB14 VIRMA SND1 PCDH18 FAM217B ACOT2 FAM219A ACKR3 PFDN2 FBXL6 SCARB2 BLTP3A UBR2 CRIM1 NAA30 DSEL SEC62 TLK1 CCDC92 MAD2L1BP CDK7 PCED1A NSD1 LIPE OTUD5 RIN2 BLOC1S2 PKD1 SH3GLB2 SNX19 GNG5 MRPL55 ZHX3 ARL5B DYRK2 CENPW HSPG2 PUM2 CD99 ZC3H4 PABPN1 PDP1 DDR2 KIF13A RPS7 CHTF8 PHKB PRKAR2A CHMP4B CFL1 PLK3 SOD1 NSMCE4A CUTA PTBP1 SLC35A2 UBTF FTL ZBTB41 AGPAT3 ELL2 ZNF706 HEATR1 ZNF516 SOCS6 NEDD8 SSR1 MIB1 ANAPC11 ANKRD12 NUCKS1 MYH10 ANO6 BBS5 RYK TNFRSF12A PARD3 SSR2 ATP5F1D PCM1 DACT1 PTPN11 HSP90AA1 RAB30 NME3 JAGN1 CEBPB SMARCA1 HMGB2 ACTR8 SREK1IP1 RPS28 PGAP1 BOD1L1 CDS2 DCAF10 SOCS5 SIRT7 H1-10 PHB2 AKAP13 COA3 KLF6 CAPNS1 RPL15 ZFYVE9 GSK3A TOR1AIP2 GDI1 DUSP16 AUP1 PSMD1 APOOL RRS1 MED4 L2HGDH TGFB1 RARS2 LDLR MMP14 KIF3B OAZ1 GTF3A SRSF3 NUP153 ENO2 GADD45A MDH2 PCGF5 GPD2 MIA3 VPS13C HSBP1L1 STMN1 BAMBI MAP4K4
Column: 13073_2022_1036_MOESM10_ESM.xlsx-Fat_ROSI-Gene

Genes (564): RPS4Y1 DYRK1B AKAP9 TSSC4 DYNC1H1 SCD GNS TGOLN2 MAP3K1 ZNF609 CLIP1 PTPRG SMARCC1 TMEM14B MICAL2 OGT RABAC1 CTSD NIPBL UBXN1 PCDHGA3 SH2B3 NCSTN THOC6 CD81 ANKRD11 SMC4 TACC1 CD2BP2 RBM3 SQSTM1 SOX9 ZNF770 ARID1A DDX39B ATAD3A NCOA2 MNT RPS9 USP8 CHCHD2 HECTD1 MTMR3 ARF5 MIDEAS ITIH5 MSN SP1 HSPG2 BBX NF1 ADISSP RAPGEF2 HMCES SON DMXL1 TUBB4B UBE2S DYNC1LI2 USP9Y BACE1 DIDO1 PDLIM4 PATL1 PACS1 NRP2 TBC1D14 CCDC12 POLK TMEM161A FAM53C TRIR SIN3A CEBPB DAPK3 SPG11 DCXR ZBTB7B NCKAP1 LSM6 LMTK2 BPTF TUT7 TNFRSF10B EXOC7 TNS1 EP300 ZDHHC20 AP2S1 CHD6 PEDS1 TBC1D10A FLT1 DNAJC11 AFDN CHMP2A UBE4B NOMO2 TRAPPC10 MRPL14 FBXO21 OTUB1 AHCYL1 KRT6B MRPS2 COBLL1 PPP4C SPTBN1 AIDA HOXA5 OSR1 SMARCC2 RABL6 JMJD1C MVD MCM3AP FTO KPNA6 WASHC2C KCTD7 NONO ASH1L MYPOP HBP1 PCYOX1 THOC2 PCDH7 JAK1 MRM3 ECI1 FYB1 LUZP1 ARHGEF7 UBAP2L RGS12 CHD7 MRPS6 FIS1 ATP6V1D CLTB BYSL ARHGAP17 FAM120B NFAT5 RNMT TMED1 DNAJA1 COMMD5 PDHB HERC1 RAB5B OGA HP1BP3 GPATCH8 NOG RAMP1 CEBPD RPL13A SLC20A1 ZBTB4 SDF2 PPARG PRRC2B SEC31A BEX3 KIAA1549L LAMTOR4 HSPA1A SMAD6 EGFR OGFR IPO7 ATXN2L HLA-C ZNF436 SRSF2 MYL6 SERPINB6 KLF6 PRDX5 IFT172 MED18 XPO4 VPS13B MCRIP2 CASC3 MIDN IRF2BP1 CENPB H2BC21 FCHSD2 RNF4 SESN2 UBXN7 ACSL5 DDRGK1 UBE4A FAM168B NID1 NSMCE1 VAMP2 DUSP16 ZNF579 MACF1 ACAP1 FAAP20 AEN ELP5 GNPTAB NAXE TRMT10C FDXR FBXL19 RARA TAOK1 TALDO1 SASH1 HAS2 CHD2 SHC1 SIX1 PSMC1 COX4I1 MAP7D1 SF1 NR1H3 PES1 RRP1B SCEL MLST8 EGR1 CERS2 DOCK1 MEF2A DENND5A SF3B1 MRNIP TPR GTF3C6 HSPA1B LIMCH1 ZFYVE9 PSMB5 AFF4 GALNT5 AURKAIP1 NFKBIL1 URB1 MED1 CBFA2T2 PHF23 HMBOX1 FOXO3 ASXL2 FKBP2 FBXW2 LNPEP PHF2 PLK2 SLC31A2 CANX PRUNE2 BRD2 ABL1 DUSP23 PIAS4 RERE VHL ZFP36L2 KDM1B UBN1 DNASE2 DNAJC13 AMOTL2 AREL1 SSR3 ERMP1 SRRM2 SSH1 CACYBP ALDOA RNGTT VCL RAC3 RRAS CTDSP2 CYTH2 ADI1 GTF2I ZNF275 BORCS6 YKT6 SERTAD3 COL4A1 CCNK COL17A1 MCU ARHGAP21 ITPA RPL13 SAFB KLF16 ID2 SMG1 TOP1 AAMP HSPB1 RNF152 CRKL TJP1 ERC1 ARPC1B G3BP2 DDX42 MRPL11 MCL1 FKBPL SVIL PSMB6 MYD88 ARID1B EPB41 USP9X IGF2R TWF2 EXOC6B WNK1 FRMD4A DPP8 EPB41L5 CCDC85B GUK1 POU2F1 RRP9 TXNL4A MTX3 SNRPB PEF1 MYO18A TEX2 KIDINS220 CITED4 VPS8 UBR4 EPAS1 GORASP2 BLVRA NBEAL1 NCOR1 SRRM1 PRRC2A USF2 APRT SUPT20H FAM219A WIZ COPA SLC12A6 MOB2 ARCN1 PTPRM VPS13A NCOA1 DIP2B HINT2 CLK4 EXOSC10 RBL2 EMILIN1 MICOS13 TMEM11 CDC42BPB SMCR8 POM121 TIMM13 USP22 NDUFB9 MYCBP2 ITPRIP XRN1 SSNA1 ACAA2 LENG8 POLR2B TBC1D2B CD63 KANK2 PPIF ATRX UBR5 RPL8 BAZ1B MRPS23 HSD17B10 TPP1 HRAS RPLP0 EZH1 ITGB1 PHLDB1 SLFN5 OCRL TENT5A ARHGEF11 PSMA5 SPRED2 NDUFS8 POLR1E TWIST1 ADAM17 KIF1C HEATR1 CORO1B EBP ZKSCAN1 BOD1L1 TBC1D5 MAN2A1 CCDC93 ANKRD17 FAM222B NDUFB11 CHLSN CISD3 CDC34 ANTXR1 GPX4 FGF7 PLEKHA7 PRPF8 SUGP2 DDX6 LRRK2 SESN3 MRPS34 UROD TLN2 SNAI2 DNPH1 OAZ1 DOK1 ANKRD44 HAX1 PLXNB3 PSMG3 SPEN TGIF1 KLHDC3 GADD45GIP1 UROS CD99 CUTA TNRC6C UTRN TNPO3 EED RPL5 FYCO1 BIN1 PSMB8 AFF1 PTGS2 CYREN MGLL PIKFYVE CAPRIN1 RNF181 TAF6 PPP1R10 PSMA7 JUN MBD3 CALCOCO1 BTAF1 TRUB2 DCTN6 CNOT6 IRF2BPL RAB3GAP2 DAG1 SNRNP200 SLX9 TRIM44 EIF4EBP1 NFE2L3 TNFAIP1 USP32 BTG1 GABRE HIRA RNF169 GBF1 EIF3K NGF GSTZ1 ARID3A MAP1LC3A ARID4A ARL4D RALGAPB DRAP1 MSC ZKSCAN8 TMUB1 SIK2 THRB USP34 PSMB4 MAP3K3 ZNHIT1 H1-4 IREB2 ARHGEF12 ZC3H14 POLR1A DCTPP1 PDXK CAMSAP2 PDCD6IP RPS20 STAT2 ANKRD13A DYNLL1 POLR2A CNOT1 NDUFAF8 BPNT1 RALGAPA1 USP49 MTPN SF3B5 CHD9 SETD7 GIT2 DSTYK TRAF2 CSNK1D MRTFB LGALS1 PNRC1 ENAH AP1G1 KLC2 ANKFY1 ISOC2 MED13L FKBP8 FERMT1 NDUFB10 MED11 RPS19BP1 CHAMP1 MAPK6 NOP16 MPST ATF7IP ZNF407 ARFRP1 TOB1 NOP53 PDPR ARHGAP1 TCF12 ATP5F1C
Column: 13073_2022_1036_MOESM10_ESM.xlsx-Fat_SB20-Gene

Genes (644): RRP1 RPLP1 NRDE2 CHLSN GSTP1 NHERF2 EHD1 ALYREF ZNF292 AMD1 AKNA SERPINE1 HECTD1 DHRS2 CHD8 KIAA1958 TSPYL1 PPP1R3D ZKSCAN8 NQO1 ELOB MRPL11 PKP2 CCSER2 BAZ2A SSR2 HSPA1B DCAF5 TANC2 SERTAD3 PIKFYVE OAZ1 DOK1 ZFYVE26 MED1 CDR2 CLCN3 USP13 CD63 CPD NMT1 EIF2AK4 BAG3 WNK1 LMTK2 UBL5 ZYX NDUFAF8 SRSF8 NF1 ERRFI1 CHD2 KAT6B HSPA2 HEXIM1 TPI1 GDI1 VPS39 CPLANE1 ZNF507 UBE4B SPTBN1 WASF3 AJUBA AKAP1 RAMP1 NOP9 RPL27 HLX CLTB DDIT4L TBC1D16 ERF PRUNE2 ZCCHC14 ASXL2 EIF4EBP2 ACACA SRSF3 MYLIP PLEKHM3 FTO NBAS MTOR RPL36AL TBC1D14 PDPR KDM4A UTRN GADD45GIP1 IER2 CYCS PSD3 CDC42EP2 SSR4 NIPBL BLOC1S2 NTRK2 SCAF11 VIM PSPC1 LAMTOR4 EXOC4 PTMS HSPA1A KDM3A MSX1 BOLA2B DRAP1 EGFR HERC2 PTPRF ACTB CHMP2A FBXL14 SUB1 GABRE FOXL1 PHC2 TUBB6 HSPB1 PLAC9 SUGP2 HSD3B7 RHOB RPS9 UBE2S MED13L SRSF5 TSC2 BOD1L1 ZNF562 MLLT1 SNRPF SPRY2 CREBBP PSME1 UBXN7 SMOX IQSEC1 KRT4 U2AF1 ATXN2L RCAN1 SMCR8 CERS2 PHF3 SLFN11 SESN3 RPL8 PRPF8 DDI2 DAD1 WDR82 BCL3 ZHX3 TLN2 LRRC8A PDZD8 SLC4A2 MAX PI4KA TIMM10 ARHGEF11 AIRIM ATRN TNKS ARFGEF2 CCL7 BRAF LNX2 KMT2C UQCRH MCM3AP TNRC6C ZFP36 KIDINS220 CYP1B1 SLC16A3 BTBD7 ZNF770 SYNRG TBC1D5 HTT CHMP4B ATG14 CFL1 SRSF7 NCBP2 ARID1A HYCC2 SOCS5 SRP14 KPNA2 LGALS1 PSMG2 MAT2A ZNF460 EFHD2 POMP TNFRSF1A USP22 POLK NRIP1 GATA6 RPL5 UBR3 HIC1 THBD KLHL24 PCBP4 TMEM131 DCTN6 ID2 CHD6 CXCL12 OSBPL1A NR1D2 COL15A1 FSCN1 KLHL21 DTX3L MYL6 NSD3 GLRX PPP1R3C KLF16 NRCAM CCL2 KCTD7 ENO2 PLAUR CAND2 FOSL1 PPARA SERTAD1 RABAC1 TRAPPC10 SQOR PBX1 PPP2CB CREBZF NIP7 CARD19 POFUT4 IFRD1 DIP2B LNPEP CSNK1G1 CDC34 UBE4A SCAPER MAP7D1 TXLNG TXNIP SRSF2 TMEM140 TPT1 S100A16 MIDN USP25 PSMA5 MME RMND5A SPON2 SECISBP2L PFN1 PPP1R10 RAB5B CLIC1 ZNF639 POLR1E CCND2 GLCCI1 YWHAH ACACB NDUFB9 CNNM3 SAP30BP UBR5 HBEGF ESR2 C14orf119 VWA8 VIRMA ZFP90 MCC VAMP1 MARCKSL1 ARHGEF26 DLG1 SMTN SNRPD1 SLC20A1 PPP1R13L BCL2 XPO4 SBDS UGDH RSBN1 TRIM44 MYCBP2 DYNLL1 VASP HNRNPDL RERE RAPGEF2 RHEB AKAP9 NAB2 PUM1 TGFBRAP1 BPTF VPS11 ZBTB40 OSGIN1 PDZD2 PBDC1 ZC3H6 SERPINB2 SEL1L CD58 DNAJB4 GSTO1 CERT1 LMNA GLA FHL2 TXNL4A TRAF6 COX4I1 SNRK CALM2 ANO6 ITPR1 AP3S2 TPR VPS37B FAAP20 ELOA ZBTB4 PPM1L CREBRF KIF3B KLHL11 DBN1 RBL2 PDCD7 OSBP FIS1 MEGF8 SFPQ HSPG2 HERC1 IL1B CD99 SERPINB8 NFAT5 COL17A1 NFATC3 SMS SDC4 SESN2 DMXL1 CLEC11A ARHGAP32 KLF15 MOCS1 MAP2K3 DAPK3 RBM33 NFKB2 PRKD3 NR1D1 SSR3 TRMT61A ARRB1 URB1 RAB3GAP2 H3-3B RREB1 NUDT4 CBFA2T2 SMARCAD1 ADNP SON ANXA5 UAP1 GBF1 POLD3 ZC3H12A CAMKK1 ABHD4 CGGBP1 HIRA KANSL3 SNRNP200 IDE LRFN4 SP1 PSMB1 TTC7B PRDX5 DDRGK1 TMSB4X IER3 USP49 CUEDC2 SNAI2 HNRNPC CMTM3 DUSP6 HES1 FYCO1 RNF181 EP400 CCDC12 TCEAL9 GFOD1 CEP350 SUPT20H RIN1 ARAP1 KLHDC3 LPIN3 PXMP4 LRIG3 POLR2B HBP1 NCAPD2 S100A4 TBC1D9B SETD2 PES1 NFE2L2 ZNF772 SPRY1 CASK JUND CYBA CLK4 ELAPOR2 SOCS3 CDKN2AIP TBX3 GPATCH8 PRDX1 CLK1 PRRC2B SERINC5 RNF38 RGS2 HAS2 ARF4 TCF12 EPHA2 NOP16 PGM5 WASHC2C CCDC90B PPFIBP2 FAM53C PSMB6 LSM7 MTMR3 NR2C2 STX4 PDLIM7 ANKRD17 EBF1 NCOA2 NIFK FOXN3 APOL6 CSRP1 NDUFB10 EMILIN1 IRF1 MRPL14 HERPUD1 ATP5MC2 C11orf68 PPARGC1A MAN2A2 RALY TJP2 ITPR2 RXRA S1PR2 WIPI2 ZBTB7A TXN TRIB3 RALGAPA2 ANKRD33B USP31 MTMR4 TNFRSF12A NOP58 PRKDC ZNF71 GSE1 COL4A1 TIMP1 TULP4 ARHGEF7 TOP3A USP19 ZNF629 RABGAP1 SNX19 KDM5B ZCCHC24 RAN VAMP5 DDX5 USP34 RHOC TSHZ1 NCOA1 RNF150 NSD1 DNAJA1 TFPI2 RFC1 UTP3 SIK2 PHKA2 CRYAB ACO2 FOXC2 SCD MAFF PPP4C PTPN11 ROBO1 HNRNPD FYB1 HELZ CD59 COA7 ANXA2 LRP1 AP2S1 NUMA1 LARP1 RGS4 RGCC FASN SOS1 TBC1D4 TBC1D10A NR3C1 BLTP1 YPEL5 NGF KCTD17 NOG IGF2R ATAD3A SPG11 RGS3 ATRX TRIM8 KLF11 DAAM2 ABCA1 SLMAP DIS3L KANSL1 PRDX4 RNF157 TNPO3 ATP5MC3 SH3BGRL3 OCRL ATF7IP AMBRA1 GAS1 N4BP1 NIBAN2 TMEM50A MAFK RPS3 FADS1 GTF2E1 PHC3 ZKSCAN1 PPIC CARD10 TRMT10C KPNA5 BLTP3A BEX3 MYL12B PIP4K2B EP300 DDIT4 THRB RPS4Y1 EDF1 ACTG1 XRN1 TYMP ZFP28 CUL7 SOX4 MEF2A PCYOX1 SPTAN1 ZSCAN12 MGLL IWS1 DDIT3 S100A11 SELENOS WDR81 MARS2 PPARGC1B PDE3B HSPH1 DKC1 PATL1 ACTG2 PPRC1 NCSTN BAX RPRD1B RANBP1 MRFAP1 IP6K2 LYPLA2 GADD45G HEATR5B NBEAL1 PIK3C2B SETDB1 TRAF2 MYC SDF2 APRT TENM3 GNS SRSF6
Column: 13073_2022_1036_MOESM10_ESM.xlsx-Fat_SP60-Gene

Genes (606): RASSF3 RAB40C STK11 GSAP MIDEAS MRC2 MTMR4 DES MEN1 TLE3 KRT19 SNAI1 SMAD7 THSD4 TBKBP1 GDF15 SLC22A5 SUB1 USP21 KLF4 APOB KLF10 HIC1 VAPA LIPG CTSD SLC20A1 UBE2S TMEM140 PFKM TUFT1 ITGB3 ENO3 BGN PLA2G6 TNNT1 DHCR7 WAPL SLC2A1 MED25 PHLDB1 ITGA4 KLF11 EIF1B CRYAB ATF4 A2M DAB2IP SETD1A MAP3K2 CDR2L FOXF2 WLS NUAK1 SSH1 FTL SLC41A1 SKIC2 U2AF1 JUNB ZNF503 QPCT SLMAP OPLAH PLEKHG4 NGF CCL2 PDLIM4 ITPRIP FLAD1 POLR1G ATP1A3 RGS16 CENPC ALDH3B2 FRMD6 GAS7 PRKAA2 ID1 MTUS1 DLGAP2 TACC1 FAM53C MYOM1 PACSIN3 SH3BP2 ERN1 SPEN BAIAP2 CASS4 KCTD11 PDE4DIP HLA-C DOK1 BHLHE41 TRAPPC6A TGFBR1 PPM1A IRF2BPL MYBPC3 EFHD1 TINAGL1 USP35 BCL6 TNNT2 VDR TWIST1 TKT SEMA4C CERK FKBP5 SACK1G KRT18 CUL7 CEBPG MB TTN FAM107A HIF1AN NRAP AUTS2 HSPB1 IPO7 SRSF6 DNAJA4 FASN CSRP2 PAPPA SLC30A1 SPARCL1 SMYD2 UBOX5 PIGS NCSTN BLOC1S2 NCAM1 PTGIR MSC DSG2 SMTN ACADS UCK2 RSRC2 B4GALT1 ACADVL SEL1L3 PHACTR4 COL12A1 MED16 IL17RD FAM8A1 SAMD1 USP20 SYNDIG1 XRCC3 DHCR24 POPDC2 BMF VPS9D1 TNIK LRRC8A GOLIM4 CDO1 OLFM2 PAIP1 NFATC1 ZNF217 MAPK3 DUSP3 ABLIM1 PLK2 TAF13 MCM2 HRC SENP8 HAPLN3 RAMP1 BCOR IWS1 SYNPO2L PPOX TNNI3 TCAP ZBTB2 AMIGO2 VCAN SIX1 PLK3 RASAL2 AKIRIN2 SLC7A5 BMAL1 PCGF1 ITGA9 KCNE4 ANKRD1 PIM1 FHL3 MBP MEPCE PLN NOCT PTGS2 LDB3 WNK4 GABARAPL1 KRT7 GEM IFNGR2 BMP4 GDF6 KIF1C CMTR1 FEM1B STK38L CD14 CLGN CAPN1 PTPN21 VPS11 CYP27A1 PLAUR MYH10 SIPA1L2 MAFK AMMECR1L LSAMP PLXNB3 CCND2 DMD LRCH1 IDH2 SNTB1 GADD45A TMOD1 EPHA2 HAND2 THRA IER3 CLIC5 FDXR SERPINB9 FUOM CRIP2 SH2D4A MAP7D1 ENC1 IL11 HSPB7 NHERF2 TCN2 GNG7 IP6K2 GADD45B DYRK2 CDH2 RCC2 AKAP6 IRF1 SYNC KLF5 FBLN5 KDM6B NIBAN1 PLPP3 PTPN3 NCS1 FSCN1 AHR GPNMB ETV3 HEY1 VASN PPP1R10 GPX3 LEP HIF1A KLHL38 MARCKSL1 ACOX1 FOXC2 ISLR2 SLC27A6 ANKZF1 SIRT7 BRPF1 PSAP SYNPO2 GUK1 MYOZ2 STK35 RYR2 TRIB3 CKM PLD3 PRKCD XIRP2 INHBA COLGALT1 DUSP6 TXLNB SLC25A4 RNPEP SPRY4 NRBF2 SH3RF2 PDGFRB PNMA1 CYP17A1 NES PPP1R12B XIRP1 COQ8A DLC1 SACS SIRPA XBP1 PRKAB2 THBS2 CYB561A3 HDIP1 HMOX1 TMPO YWHAH PIP5K1A LRRC15 LRRC32 DCAF5 RAB30 SCN5A ARID5A ZNF775 IL1B DTNA ALMS1 MACIR ZNHIT2 OBSCN POFUT4 CXCL12 ZFTRAF1 APOA1 CASQ2 VEGFA PDGFB IL6R DDIT4L H3-3B DUSP26 FBXL14 MEF2A PDLIM3 SKIL RETREG3 DLX2 PEG10 TNNC1 FILIP1 IRS2 DHX58 CRTC3 CBFB HNRNPAB RNF168 FLT1 MAST3 PCDH7 IL6 IL1R1 PLTP LUZP1 EDNRA IP6K3 ALDOA LMO7 USP12 TPM1 SEMA7A CCDC93 SPEG PPM1K PNP KRT16 DUSP8 PLEKHO2 ZFP36L2 LRCH4 ARID5B PROS1 INO80E PHF21A ZDHHC6 FHL2 EZR SHISAL1 MASP1 USP13 CORO1B NET1 HIVEP1 MCM7 TSHR LONRF3 ZNF408 NFKBIA GJC1 CDC42EP1 VPS39 ID2 NCAPD2 MYC LBH UAP1 FOXF1 SLC25A25 PTP4A3 BMPR2 IRAK2 TPP1 RNF19B REEP2 EEF1A2 CHD9 IRF2BP2 MSX1 ACVR1B MAPK6 FST PTPN14 ACTN2 JMJD6 HBEGF ZNF592 IGFBP3 SIK1 ID4 TRDN BAMBI PDCD7 JDP2 SH3RF1 RASAL3 SYNM CCDC106 RASD1 SERPINE1 FAXDC2 F2R GNB2 SKI ITGB1BP2 KAZN GNA13 ELF4 BHLHE40 CKS2 MYH7B BCAM TRAFD1 KLF3 PRPS1 CAMK2B TGIF1 TRIM24 RORA YARS1 ZBTB1 SUGP2 SSC5D ANK1 SERTAD1 NEDD9 MAP4K5 ANKRD2 TGFB1 HR ADH1B NR2F2 DDX11 ATP2A2 L3MBTL1 CXXC5 TARS1 MLPH C3 KDM7A CCN2 ECH1 UBASH3B SEC31B CARS1 ARHGAP26 CRLF1 RBMX DUSP4 KCNH2 QPRT VAT1 SCN2B PICALM DSP POPDC1 NNMT CLCF1 B3GNT2 RARA FOXRED1 PCDH9 HOXA5 SPTB CTNNA3 MLF2 DNAJB5 MBD4 CNN1 CYP4F22 TNNT3 ACTA1 REST SORBS2 DCLK1 NEXN OXCT1 SULF2 CBL JADE1 IRF2BP1 GOT1 PC TAP1 KLHL41 ATG12 RELT NEBL CDK20 SIAH2 SNX18 XPOT SMAD6 GTF2E1 ATG2A HEYL EDN1 SAMD11 PLOD2 CLCN7 PIP5K1B LIMCH1 CHSY1 COL8A1 PGRMC1 EGR2 HAS1 RECQL5 MYL12A PEDS1 ICOSLG SLC7A1 DUSP1 SGCA ID3 RUNX1 LRRFIP1 TAOK2 MYH7 RYBP ACTC1 PPP2R1B ANGPTL4 NOTCH1 GLB1L PODXL ELN E2F7 DEPP1 MAT2A ZNF580 ADAMTS1 HLA-B LIMK1 EIF4E RFLNB UNC5B GBP2 CEBPD LZTR1 DPY19L2 HES1 P4HA2 PHYKPL MYL3 CHAMP1 JMJD1C TSPAN2 CACNA1E MYPN MICAL2 AKR1B1 FNDC4 BORCS6 PDE3A CASQ1 FLNC FOXS1 RAB9A P4HA1
Column: 13073_2022_1036_MOESM10_ESM.xlsx-Fat_TGFB1-Gene

Paper: PMC8925074 (part 3 of 11)
